Paper: PMC6240060
Source: Rummagene, which extracts columns of genes from supplementary tables. Genes are given as human symbols even where the study used another organism, and not in the table's order.

Column: 41467_2018_7215_MOESM6_ESM.xlsx-Sheet1-GENE
Caption: cells. Major differences were observed in neonatal monocytes in the mTOR pathway (Supplementary Data **3**)  Supplementary Data 3
Genes (29): AKT1, AKT1S1, AKT3, ARNT, ARNT2, DDIT4, DDIT4L, DEPTOR, FKBP1A, FKBP8, HIF1A, HIF1AN, HIF3A, IRS2, MLST8, PDK1, PRKAA1, PRKAB1, PTEN, RHEB, RPTOR, SIRT1, SIRT2, SIRT3, SIRT5, SIRT6, SIRT7, TSC1, TSC2
